Paper: PMC13802198
Gene lists read by software from the paper's tables and supplementary files (Rummagene). Names were converted to human gene symbols, whatever the organism studied; row order is not kept.

Column: v1.xml-Table_2-Nearest_Gene
Genes (16): ZBTB7B PLEKHA1 DLG4 FAM177B NRIP1 SIPA1 NOTUM UBQLN4 PLCE1 GPSM1 SOS2 HDAC9 CDK6 PTCH1 TENT5C CNNM3
